Paper: PMC9472815
Gene lists read by software from the paper's tables and supplementary files (Rummagene). Names were converted to human gene symbols, whatever the organism studied; row order is not kept.

Column: ETLS-6-231.nxml--Symmetry_type
Caption: **Table 1**  Global symmetries for homo-oligomeric assemblies in current PDB holdings (as of April 20th 2022)C2C3C4C5C6C7C8C9C10C11C12C13C14C15C16C17C18C21C22C24C26C27C30C31C32C33C34C38C39D2D3D4D5D6D7D8D9D10D11D12D16D17D39D48HIOT
Genes (25): MAB21L3 ACKR2 BBS9 DIO2 TBL1XR1 C12orf57 CENPX C5 C9 CD82 SUPT20H DIO3 CKLF FUT1 C2 C4A PLAC8 POLR3G POLR3F C7 USE1 TBXT C3 C6 UBA7
